Paper: PMC11459063
Source: Rummagene, which extracts columns of genes from supplementary tables. Genes are given as human symbols even where the study used another organism, and not in the table's order.

Column: vdae148_suppl_supplementary_table_s1.xlsx-S1B-Suppl_Table_S1B_Marker_genes_used_to_filter_out_immune_cells_from_single-cell_RNA-Seq_data
Genes (44): ACP5, AIF1, BCL2A1, CCL18, CCL19, CCL4, CCL5, CD1A, CD1B, CD37, CD3D, CD3G, CD4, CD8A, CLC, CPA3, CXCL10, CXCL9, FCGR3B, FCN1, FPR1, GNLY, GZMB, GZMK, IDO1, IL1B, IL7R, ITGAM, LTB, MMP12, MMP9, MNDA, MS4A1, MS4A6A, MZB1, NCF2, NCOR2, PLA2G7, PRF1, PTPRC, S100A12, SAMSN1, TPSAB1, VNN2
